Paper: PMC6977474
Gene lists read by software from the paper's tables and supplementary files (Rummagene). Names were converted to human gene symbols, whatever the organism studied; row order is not kept.

Column: peerj-08-8422-s003.xlsx-Proteins-Gene_names
Caption: Raw data: candidate proteins  Click here for additional data file
Genes (30): ABI3BP AOC3 ASPN BGN CILP2 COL12A1 COL14A1 COL1A2 COL3A1 COL5A1 COL6A1 COL6A2 COL6A3 COL9A1 CTNNB1 DKK1 FHL2 FMOD FN1 GLI3 HOXD13 LUM OGN POSTN PRELP SOX9 TGFB1 TGFBI TNC VCAN

Column: peerj-08-8422-s003.xlsx-PPI-Label; peerj-08-8422-s004.xlsx-PPI-Label
Caption: Raw data: candidate proteins  Click here for additional data file
Genes (1154): A2M AARS1 ABCF1 ABI3 ABI3BP ABL1 ACACA ACLY ACOT13 ACP1 ACTB ACTN4 ACTR2 ACTR3 ACVRL1 AFDN AHCTF1 AHNAK AHR AIMP2 AJAP1 AK1 AKAP12 AKR1C1 AKR7A2 AKT1 AKT2 ALB ALDH1B1 ALDOA ALYREF AMBP AMER1 AMH ANP32A ANP32B ANXA1 ANXA2 AOC3 AP2A1 AP2A2 AP2B1 AP2M1 AP3D1 APC APC2 APCS APOA1 APOB APOBEC3C APOBEC3D APOLD1 APP APPL1 APRT AR ARF6 ARHGEF1 ARID4B ARL2 ARMC8 ARPC3 ARPC4 ASH2L ATAD3A ATF2 ATF3 ATP5F1A ATP5F1B ATP5F1C ATP6V1B2 ATP6V1H ATXN1 ATXN10 ATXN7 AURKA AXIN1 AXIN2 BAG2 BAG6 BCCIP BCL2 BCL2L1 BCL3 BCL9 BGN BIN1 BIRC5 BIRC7 BLTP1 BMP2K BMPR2 BOC BRCA1 BRIX1 BROX BTF3 BTRC BUB3 BZW2 C1QA C1QBP CA9 CACYBP CALCOCO1 CAND1 CAP1 CAPN1 CAPNS1 CAPZA1 CAPZB CARD8 CARM1 CBX1 CBX3 CBY1 CCAR2 CCL2 CCL20 CCL21 CCL5 CCL7 CCL8 CCN2 CCNA1 CCNA2 CCND1 CCNE1 CCT2 CCT3 CCT4 CCT5 CCT6A CCT7 CCT8 CD3E CD44 CD79A CDC27 CDC73 CDH1 CDH10 CDH11 CDH17 CDH18 CDH2 CDH24 CDH3 CDH5 CDH6 CDH7 CDH8 CDH9 CDK1 CDK2 CDK5R1 CDK6 CDKN2A CDON CEBPA CELF2 CFL1 CHD7 CHD8 CHUK CILP CIRBP CKAP5 CKM CLIC1 CLIC2 CLIC5 CLNS1A CLTA CLTB CLTC CLU CNN2 CNOT1 COL12A1 COL14A1 COL1A1 COL1A2 COL2A1 COL3A1 COL5A1 COL5A2 COL5A3 COL6A1 COL6A2 COL6A3 COL7A1 COL9A1 COL9A3 COMT COPB1 COPE COPG1 COPS3 COPS5 COPS8 CORO1A CORO1B CORO1C COX6A2 CPNE1 CPSF6 CPSF7 CREB1 CREB3L4 CREBBP CRK CRP CRYAB CSE1L CSK CSNK1A1 CSNK2A1 CSNK2B CTBP1 CTNNA1 CTNNA3 CTNNB1 CTNNBIP1 CTNND1 CUL1 CUL3 CUL4A CUL4B CXCL10 CXCL12 CXCL8 CXCR3 DAB2 DACT1 DARS1 DAZAP1 DAZAP2 DBN1 DCN DCTN3 DDAH2 DDB1 DDOST DDR1 DDX1 DDX17 DDX18 DDX21 DDX39B DDX3X DDX47 DDX5 DDX6 DECR1 DHX15 DHX30 DHX9 DIAPH1 DIMT1 DIP2A DISC1 DKK1 DLD DLG5 DLGAP1 DNAJB1 DNAJB11 DNAJC8 DNM2 DOT1L DPF2 DPP4 DRG1 DSC3 DUSP10 DUSP26 DVL1 DVL2 DVL3 DYNC1H1 DYSF E2F1 E2F2 E2F3 E2F4 ECPAS EEF1A1 EEF1B2 EEF1D EEF1G EEF2 EFTUD2 EGFR EGR1 EIF2S1 EIF2S3 EIF3A EIF3B EIF3D EIF3E EIF3F EIF3I EIF3K EIF3L EIF4A1 EIF4A3 EIF4G1 EIF4G2 EIF4H EIF5 EIF5B EIF6 ELAVL1 ELN EMD ENG ENO1 EP300 EP400 EPAS1 EPB41 EPHA2 EPN1 EPRS1 EPS15 ERBB2 ERBB3 ERBIN ERLIN2 ERMN ERP44 ESD ESR1 ESYT1 ESYT2 ETS1 EWSR1 EXOSC9 EZH2 EZR F13A1 FAF1 FANCC FANCL FARSB FASLG FASN FAU FBL FBLN1 FBLN2 FBN1 FBXO6 FBXW11 FCN1 FDFT1 FEN1 FER FERMT3 FGF20 FGFR1 FHIT FHL1 FHL2 FHL3 FKBP1A FLI1 FLNA FLNB FLNC FLOT1 FLOT2 FLT1 FMOD FN1 FNTA FOS FOXM1 FOXO1 FOXO3 FOXO4 FSCN1 FSTL1 FUBP1 FUBP3 FUS FYN FZD5 G3BP1 G6PD GALE GAPDH GAR1 GART GATA4 GCN1 GDI2 GEMIN5 GLI1 GLI3 GLIS2 GLRX3 GLUD1 GMPS GNAI3 GNG12 GOPC GOT1 GRB2 GRIP1 GRK5 GSK3A GSK3B GSN GSTK1 GSTO1 GSTP1 GTPBP4 H1-2 H1-3 H1-5 H2AC1 H2AC7 H2AZ2 H2BC11 H2BC12 H3C15 H4C6 HADHA HAND2 HAPLN1 HBA2 HBZ HDAC1 HDAC2 HDAC4 HDAC6 HDAC7 HDAC8 HERC5 HEXIM1 HIC1 HIF1A HINT1 HIP1R HMGA1 HMGB1 HMGB2 HNF1A HNF4A HNRNPA0 HNRNPA1 HNRNPA2B1 HNRNPA3 HNRNPAB HNRNPC HNRNPD HNRNPDL HNRNPF HNRNPH1 HNRNPH2 HNRNPH3 HNRNPK HNRNPL HNRNPM HNRNPR HNRNPU HOXD13 HRG HSD17B10 HSP90AA1 HSP90AB1 HSPA1A HSPA5 HSPA8 HSPA9 HSPB1 HSPD1 HSPE1 HSPG2 HTT IARS1 ID3 IDI1 IFIT1 IFRD1 IGF2BP1 IGF2BP2 IGF2BP3 IGF2R IGFBP2 IGFBP3 IGFBP5 IKBKB IKZF4 IL2 ILF2 ILF3 ILK IMPDH2 IPO4 IPO5 IQGAP1 IRF1 IRF2 ISG15 IST1 ITGA2 ITGA3 ITGA4 ITGA5 ITGA7 ITGAM ITGAV ITGB1 ITGB2 ITGB6 ITGB7 JADE1 JPH3 JUN JUP KANK1 KANK2 KARS1 KAT2A KAT2B KHSRP KIDINS220 KIF2C KLK3 KMT2A KPNA2 KPNB1 KREMEN1 KRT1 KRT10 KRT16 KRT18 KRT19 KRT2 KRT31 KRT5 KRT8 KRT81 KRT9 L3MBTL3 LACRT LAMB1 LARS1 LASP1 LCP1 LDHA LDHB LEF1 LEO1 LGALS1 LGALS3 LGALS3BP LGALS9 LIG4 LMNA LMNB1 LPA LRBA LRP2 LRP6 LRPPRC LRRC23 LRRC32 LRRC59 LRRC7 LRRFIP1 LSM12 LTBP1 LY6G5B LYL1 LYPLA1 LZTS2 MACF1 MACROH2A1 MAF MAG MAGI1 MAGI2 MAP4 MAPK1 MAPK8 MAPK9 MAPRE1 MATR3 MBNL1 MCM2 MCM3 MCM5 MCM6 MCM7 MDFI MDH2 MDN1 MED12 MEN1 MEP1A MEP1B MET MFAP2 MIA MIF MITF MLLT10 MMP2 MMP9 MPP1 MRPL13 MRPS23 MRPS28 MRPS34 MRTO4 MSN MT-CO2 MUC1 MYBPC2 MYC MYH10 MYH9 MYL1 MYL4 MYL6 MYO7A MYOC NAA15 NACA NAPA NAPG NARS1 NAT10 NCAN NCBP1 NCOA2 NDRG1 NDUFA2 NDUFA5 NDUFA9 NDUFS3 NDUFV2 NECAP2 NEDD8 NEK2 NFIC NFKB1 NFYA NFYB NFYC NHERF1 NHP2 NID2 NLK NONO NOP58 NOTCH1 NPM1 NQO1 NR0B2 NR4A1 NR5A1 NR5A2 NSD2 NTPCR NUCLEOLIN NUDT21 NUP153 NUP155 NUP205 NUP210 NUP62 NUP98 OGN OLA1 PA2G4 PABPC1 PABPC4 PAFAH1B2 PAICS PAN2 PARD3 PARD6A PARP1 PBDC1 PCBP1 PCBP2 PCLAF PCMT1 PCNA PCSK1 PDAP1 PDCD10 PDCD5 PDCD6 PDGFA PDHB PDIA3 PDIA6 PDLIM5 PELI2 PELP1 PF4 PFKL PFKM PFKP PFN1 PGAM5 PGK1 PHB1 PHB2 PHGDH PI4KA PICALM PIK3CA PIK3R1 PIN1 PITX2 PITX3 PKD1 PKM PKP4 PLAT PLEC PLG PLK1 PML POLR1C POLR2C POU3F2 PPA1 PPIA PPID PPIH PPIL1 PPM1A PPP1CA PPP2CA PPP2R1A PRDM1 PRDX1 PRDX2 PRDX3 PRDX6 PRELP PRKCA PRKCB PRKDC PRMT1 PRMT5 PROP1 PRPF19 PRPF38B PRPF4 PRPF40A PRPF6 PRPF8 PRPS2 PRRG4 PSEN1 PSEN2 PSMA2 PSMA5 PSMA6 PSMA7 PSMB1 PSMB2 PSMB3 PSMB5 PSMC6 PSMD11 PSMD13 PSMD5 PSMG1 PSMG2 PTBP1 PTCH1 PTEN PTGES3 PTN PTPN1 PTPN11 PTPN12 PTPN13 PTPN14 PTPRB PTPRC PTPRCAP PTPRF PTPRG PTPRJ PTPRK PTPRO PTPRU PTPRZ1 PUF60 PXN PZP QKI RAB10 RAB11A RAB35 RAB5C RAB7A RAB8B RABAC1 RAC1 RACK1 RAE1 RALY RAN RANBP1 RANBP2 RAP1B RAP2B RARA RB1CC1 RBBP4 RBBP5 RBL1 RBM12 RBM14 RBM3 RBM39 RBMX RBX1 RCC1 RCC2 REG3A RELA REV1 RFC4 RFX5 RFXANK RNF111 RNH1 RPA1 RPA2 RPL10 RPL10A RPL11 RPL12 RPL13 RPL13A RPL14 RPL15 RPL18 RPL21 RPL22 RPL23 RPL23A RPL24 RPL26 RPL27A RPL28 RPL29 RPL3 RPL30 RPL31 RPL35 RPL36 RPL4 RPL41 RPL5 RPL6 RPL7 RPL7A RPL8 RPL9 RPLP0 RPLP2 RPN1 RPS10 RPS11 RPS12 RPS13 RPS14 RPS15 RPS15A RPS16 RPS17 RPS18 RPS19 RPS2 RPS20 RPS21 RPS23 RPS24 RPS25 RPS26 RPS27 RPS27A RPS28 RPS3 RPS3A RPS4X RPS5 RPS6 RPS6KA5 RPS7 RPS8 RPS9 RPSA RSL1D1 RSU1 RTCB RTRAF RUNX1 RUNX2 RUNX3 RUVBL1 RUVBL2 RXRA RYK SAP18 SAP30BP SAR1A SARNP SATB1 SCGB1A1 SCRIB SCX SDC2 SDCBP SDHA SEC23B SEC24C SEC61B SELL SELP SELPLG SERBP1 SET SF1 SF3A3 SF3B1 SFPQ SGCA SGK1 SH3GLB1 SH3KBP1 SHBG SIAH1 SIPA1 SIRT1 SIRT7 SKI SKIL SKP1 SLC25A1 SLC25A5 SLC3A2 SLC5A3 SMAD2 SMAD3 SMAD4 SMAD7 SMAD9 SMAP2 SMARCA4 SMARCA5 SMCHD1 SMURF2 SNAP23 SND1 SNIP1 SNRNP200 SNRNP70 SNRPA SNRPB SNRPD1 SNRPD2 SNRPD3 SNRPE SNRPF SNU13 SNX15 SOX17 SOX2 SOX6 SOX9 SP1 SP3 SPARC SPHK1 SPHK2 SPN SPTBN1 SRC SRF SRI SRM SRP14 SRSF1 SRSF3 SRSF9 SSB SSBP1 ST13 STAT3 STAT5A STIP1 STK36 STK39 STMN1 STOM STON2 STX4 STXBP3 SUB1 SUFU SUMO1 SUMO2 SUPT5H SUV39H1 SYNCRIP TAB1 TAB2 TADA2A TADA3 TAGLN2 TARDBP TARS1 TAX1BP3 TBL1X TBL1XR1 TBP TBX5 TCERG1 TCF3 TCF4 TCF7 TCF7L1 TCF7L2 TCP1 TFAM TFAP2A TFRC TGFB1 TGFB2 TGFBI TGFBR1 TGFBR2 TGFBR3 TGFBRAP1 TGM2 THBS1 TIA1 TIAL1 TK1 TKT TLE1 TLN1 TMPO TNC TNF TNRC6B TOB1 TOMM34 TOP2A TP53 TPM3 TPR TRAF6 TRAP1 TRIB3 TRIM28 TRIM63 TRRAP TSHR TTC9C TTLL12 TTN TUBA1A TUBA1B TUBA4A TUBB TUBB4B TUBB6 TUFM TYR TYRP1 U2AF1 UBAP2L UBB UBC UBD UBE2B UBE2D1 UBE2I UBE2L3 UBE2M UBE2N UCHL1 UHRF2 UPF1 USF1 USP15 USP39 USP9X VAMP8 VAPA VARS1 VASN VASP VCAN VCL VCP VDAC2 VDR VEGFA VEZT VHL VIM VPS26A VPS28 VPS35 VTN WDHD1 WWTR1 XPO1 XPO5 XRCC5 XRCC6 YAP1 YARS1 YBX1 YES1 YTHDF2 YWHAB YWHAE YWHAG YWHAH YWHAQ YWHAZ ZBTB16 ZBTB33 ZFYVE9 ZIC1 ZIC2 ZIC3 ZNF16 ZNF212 ZNF3 ZNF331 ZNF408 ZNF626 ZNF638 ZW10 ZYX
